Paper: PMC5101394
Source: Rummagene, which extracts columns of genes from supplementary tables. Genes are given as human symbols even where the study used another organism, and not in the table's order.

Column: OMCL2016-7864150.nxml--Target_gene
Genes (5): HMOX1, NQO1, IL1B, IL6, SOD1
